Paper: PMC13671959
Gene lists read by software from the paper's tables and supplementary files (Rummagene). Names were converted to human gene symbols, whatever the organism studied; row order is not kept.

Column: Table4.xlsx-02_venn_intersection-Genes
Genes (22): PRKCQ, TRPM6, MCOLN2, TRPV2, ADCY9, ADCY7, PIK3R3, IL1R1, MCOLN3, PLCG2, TRPM4, PRKCB, ITPR1, TRPV1, ADCY3, F2RL1, PIK3CD, ADCY4, PRKCH, IL1B, ADCY6, MLKL

Column: Table13.xlsx-TRP-111-genes_TRP
Genes (85): ASIC3, NGF, ITPR3, PIK3R3, CAMK2B, PLA2G6, TRPC7, ADCY5, ADCY7, PTGER4, TRPV1, TRPM6, RIPK3, PIK3R1, PRKCH, TRPC1, MCOLN1, ADCY3, PRKCG, MAP2K6, ASIC4, PIK3CD, TRPM2, BDKRB1, TRPM3, HRH1, TRPV3, ADCY6, IL1RAP, PRKCE, TRPM8, PRKCD, ADCY1, TRPC6, PRKCQ, GNAS, ASIC2, ADCY2, PRKCA, ALOX12, MCOLN2, IGF1, TRPC4, ADCY9, IL1R1, PLCG1, ADCY8, PIK3CB, ITPR1, PRKCB, PLCG2, SRC, MLKL, TRPA1, TRPM4, TRPV5, KNG1, ASIC5, MAP2K3, TRPV6, TRPC3, ASIC1, F2RL1, IL1B, PIK3CA, PTGER2, P2RY2, GNAQ, HTR2A, TRPM5, MAPK8, TRPM1, MCOLN3, BDKRB2, TRPM7, ITPR2, NTRK1, PLA2G4A, TRPV2, TRPC4AP, ADCY4, TRPC5, RIPK1, PIK3R2, TRPV4

Column: Table13.xlsx-TRP-111-ko04750
Genes (63): SRC, TRPM8, PRKCD, ASIC2, ADCY6, PTGER2, MAP2K3, PIK3R3, NTRK1, BDKRB2, PTGER4, PIK3R2, PLA2G4A, BDKRB1, ADCY7, PLCG2, ASIC3, ITPR1, PRKCH, MAP2K6, TRPV2, IL1B, PIK3R1, TRPV1, TRPA1, PLCG1, GNAQ, IL1R1, TRPV3, ADCY8, IGF1, ITPR3, ASIC4, PRKCE, ADCY2, ITPR2, PRKCA, PRKCQ, HTR2A, NGF, GNAS, F2RL1, PIK3CA, KNG1, TRPV4, IL1RAP, ADCY9, PLA2G6, ASIC5, PRKCB, ADCY1, P2RY2, PIK3CD, MAPK8, ASIC1, PRKCG, ADCY5, CAMK2B, ADCY4, ALOX12, HRH1, ADCY3, PIK3CB

Column: Table13.xlsx-TRP-111-REACTOME_TRP_CHANNELS
Genes (28): TRPA1, TRPC4AP, TRPM2, TRPM7, MLKL, TRPV2, TRPV6, TRPV5, MCOLN2, TRPC3, TRPM8, MCOLN3, TRPC6, TRPC1, TRPM4, TRPV4, RIPK3, TRPC7, TRPV1, TRPC5, MCOLN1, RIPK1, TRPM5, TRPC4, TRPM1, TRPV3, TRPM6, TRPM3
